Paper: PMC13669605
Source: Rummagene, which extracts columns of genes from supplementary tables. Genes are given as human symbols even where the study used another organism, and not in the table's order.

Column: v1.xml-Table_1-Gene
Genes (5): ICA1L, NTSR1, CSPG5, SUN2, WDR12

Column: v1.xml-Table_2-Gene
Genes (8): MLYCD, DHRS7, OPALIN, ICA1L, LAMC1, BAIAP3, BID, HABP4

Column: v1.xml-Table_3-Gene
Genes (7): WDR12, ICA1L, BAIAP3, CSPG5, LAMC1, HABP4, SUN2
